Paper: PMC13099551
Source: Rummagene, which extracts columns of genes from supplementary tables. Genes are given as human symbols even where the study used another organism, and not in the table's order.

Column: pnas.2517953123.sd01.xlsx-Off-Target_Only-Gene
Genes (108): PTPRN2, ACAP2, LMO3, ADCY2, TBC1D32, TIMD4, NELL1, SPIDR, HIPK2, TIMELESS, LCE5A, EIF3I, KANSL1, JHY, METAP2, ZSWIM7, PDE4D, CIT, ZNRF3, EXOC4, HMCN1, CTCFL, PCBD2, C1QTNF6, GRK4, RASSF5, ZNF746, PPIL4, CTNNA2, DNAH7, MARK1, FHAD1, VIPR2, KIAA0825, CENPI, GRIK1, LIMK1, NEDD4L, ASXL3, RAB3GAP2, AQR, GALNTL6, B3GAT2, ARNT2, RXRA, ROR1, ROS1, HCN1, SPECC1, CDK13, USP34, VPS45, ENOX1, TPTE, DOCK11, DMD, DYNLT5, PPP1R12B, XKR6, EXT1, MAPK1, ARID1B, NKTR, SERINC5, CSPG4, PLLP, COL6A2, SSPN, MCF2L, OSBPL8, TEF, DCT, TAFA4, RGS3, GPC5, FNDC3B, KIF13B, CALD1, PGBD5, LGALS12, ATP10B, NUP205, URI1, ENTPD5, MRPL45, LETM2, SH3PXD2B, HIVEP3, SV2C, KCNQ5, KIAA1217, NPM1, PSMA7, PTPRK, SH2D4B, ZDHHC13, ABLIM3, ST7, PXT1, COL18A1, GLYATL1, BIK, EGLN1, KPNA1, RPS6KB1, ACOX1, ARFGEF1, LINGO2

Column: pnas.2517953123.sd02.xlsx-Sheet1-gene_ID
Genes (135): MX1, DYRK1A, HEMK2, DNMT3L, DSCAM, SCAF4, DNAJC28, KCNJ6, EVA1C, WDR4, MRPL39, BRWD1, ADARB1, MIS18A, GART, TIAM1, SLC5A3, HSF2BP, GRIK1, MCM3AP, TTC3, TMPRSS2, CHAF1B, JAM2, PDXK, B3GALT5, RCAN1, COL6A1, CBR1, PCP4, ATP5PO, BACE2, LSS, C21orf58, CRYZL1, ITGB2, URB1, SYNJ1, CSTB, CYYR1, ERVH48-1, ETS2, SIM2, IFNGR2, SETD4, AGPAT3, IL10RB, HMGN1, ADAMTS1, USP16, COL6A2, LOC102724594, RRP1B, APP, RBM11, SLC37A1, PCNT, PIGP, TRPM2, CBR3, PDE9A, ICOSLG, DONSON, LOC102724560, AIRE, KCNE2, LRRC3, USP25, POFUT2, TSPEAR, SPATC1L, LCA5L, RSPH1, PTTG1IP, HLCS, ADAMTS5, OLIG2, TMEM50B, ERG, RIPPLY3, FAM3B, TRAPPC10, MRPS6, SON, PFKL, DIP2A, IGSF5, RIPK4, ATP5PF, RRP1, RWDD2B, YBEY, CHODL, LOC102724428, KRTAP10-2, GABPA, SUMO3, CLIC6, RUNX1, C2CD2, ABCG1, LTN1, IFNAR1, PRMT2, IFNAR2, C21orf91, SLC19A1, PAXBP1, CXADR, SOD1, PSMG1, ZBTB21, COL18A1, UBE2G2, PWP2, MX2, FTCD, BTG3, CBS, ITSN1, HSPA13, KCNE1, SAMSN1, BACH1, PKNOX1, NRIP1, VPS26C, SH3BGR, PCBP3, CCT8, NDUFV3, S100B, HUNK, NCAM2, MORC3
